Paper: PMC12481990
Gene lists read by software from the paper's tables and supplementary files (Rummagene). Names were converted to human gene symbols, whatever the organism studied; row order is not kept.

Column: 12920_2025_2212_MOESM1_ESM.xlsx-Supplementary_Table_1-Fatty_acid_metabolism_related_genes
Genes (1527): AQP7, OGDH, PTPRG, LPXN, PTEN, TP53INP2, IL6, SQLE, UCP1, ETFDH, ABCA1, CA4, KMT2A, CDYL2, POU2AF3, SLC27A5, PTPN1, ENO3, D2HGDH, CLDN3, RAB3IL1, EBPL, DPEP2, RBP4, PON3, HTD2, PDHA1, IL4I1, SLC25A14, SRY, GCKR, ACAD8, FOXO3, IDH3G, PCCA, KCNH2, XDH, ANO5, VKORC1, PRC1, PPIG, TWIST2, RXRA, RYR1, TNFAIP3, PRKACB, AMY2B, FAS, CAVIN2, SLC12A1, LEPR, CRH, SDR9C7, MID1IP1, RPL27, PTGS1, MGAM, PRKCA, SP1, BBOX1, ENO1, PKP1, ENTPD1, FGD1, SAGE1, HNMT, GHR, CYP4F3, MMAB, ARAF, RIPK3, PIWIL1, MIF, ABCG1, NR0B2, PTGR2, ACAD9, FADS3, CBR4, PLA2G2A, DAGLB, PLEKHA7, CRYZ, CACNA1S, TH, LYZL1, NCKAP5, HTR2B, LMF1, CKM, EOGT, ACSL5, PTGR1, AHSG, PAFAH1B1, TAFAZZIN, SLC6A3, B9D2, PC, DHCR24, TM6SF2, ACOX3, CDY1B, NPC1L1, ETHE1, NFE2L2, GDE1, PPP5C, TMEM120A, TMLHE, FGF20, TENT2, AGPAT2, CTNS, DECR2, ANXA3, PPT2, CROT, XBP1, PSME1, DPEP1, CXCL3, ARV1, SETD2, SOAT1, REEP6, ETS1, TRPV4, SOD2, FBP2, SLC27A2, TECRL, PLIN1, UGDH, UBC, STK38L, TNFRSF1B, CYP1A2, TPRA1, NR5A1, HADH, NPPA, CCL20, LIPC, RPS25, SLC27A1, SLC25A19, CBS, LTA4H, HAO2, ADIPOQ, TP63, NPPB, POMC, NPY5R, MAT1A, INSIG2, ELOVL5, ANGPT1, TRIM9, CHRM2, PKD2L1, SPINK1, APOM, PGM2L1, MECP2, CR2, APOC4, PTGES3, FDX1, PHACTR1, E2F1, NFKBIA, CTHRC1, NCAPH2, H2AC1, PCK1, TNNT2, ELOVL1, PLCL1, HSF2, FGF3, GPBAR1, KCNJ11, NDUFS3, DNM1L, LMNA, ACSM5, PDK4, JUND, CBR1, NR3C1, GPR146, FOXC2, ANGPTL8, FGF17, SLC5A2, COL6A2, NKX2-8, NDUFA10, NFYA, PANK2, ABCC1, HSPD1, LGALS3, HPGDS, AR, CCKAR, B4GALT5, MOSPD2, OSTC, FETUB, RPTOR, NOTCH1, RFX3, GIP, AKT2, FANCI, MCCC2, CYP4V2, SMAD3, FFAR4, INS, ACOT12, SCG2, F7, HNRNPK, STAT5B, LDLR, ACAD10, CBR3, SIRT5, MYLIP, ZDHHC5, TEK, ACACB, LIPF, PRKCB, ACSL4, SPATA31H1, CASP14, EIF4EBP1, PHB2, ZNF628, LCAT, HOXB9, ADIPOR1, PEX11B, CKMT2, GAPDHS, MSBP2, GCNT4, CYP4F22, CREBBP, PF4, HFE, RPN1, LONP2, FADS1, CEBPA, TXN, ACOT11, LOX, GAPDH, ACOT2, ALMS1, LPIN1, GTPBP3, ZFP57, MMAA, BDNF, PEX16, TRIM45, MCAT, KLB, GAD2, CD40, DOLK, PTGR3, SLC25A13, PRKACA, GAL, ATP4A, FH, ADD1, PLPBP, COL6A3, TUG1, ACOT9, DBI, APOA4, MCPH1, ACSM1, GPR84, SMARCD3, CSNK1A1L, APOL2, WNK1, SAA4, HP, NAAA, CYP2S1, PPARGC1A, ACAA1, NOTCH4, SCARB1, NOS3, RBM39, ATF6, SENP2, TEAD4, ACOT1, USP49, ADRB2, LRP1, ACSL1, CKB, SAR1B, GALNT14, AOC1, NANOG, SDC1, H1-2, TBC1D24, CTCF, HSD11B1, PTGDR, INHA, CES1, IDH1, TPM3, MT-ND4, GYS2, ADM, IRF3, TLCD4, HNRNPA2B1, PTPRD, ACSBG1, SLC25A20, ACTB, ACSF2, IL10, ANXA2, SIGLECL1, TUBA1B, NUDT7, KCNJ16, ME1, CDY2B, TMEM258, ETFB, ABCG8, CYP2J2, LGALS1, NR1D1, HACD4, BCL2A1, ATRX, SIRT3, FGF22, PIK3CD, CYCS, GH1, NFKB1, PCBD1, NBN, AKR1D1, PLIN2, GPX7, NFKB2, IL2, TJP1, GAA, C10orf71, SSTR3, PRPF19, SHBG, ACSBG2, HSD17B7, SLC52A1, EZH2, FGF18, TGFBR2, CPT1B, ABCD3, CDH4, TMEM225, SLC37A4, SIRT4, ALAD, ALKBH5, COX17, ADORA3, PEX2, SIRT1, PCSK4, TSPO, AGL, UCP3, GLDC, SLC2A5, MAP3K1, ADAM28, GDF15, PRKAA1, HSPA5, CRHR1, CYP11B1, AGER, PIK3CG, BCKDHB, HADHB, CALR, CD274, JUN, ACOT4, GLUD1, ABCB11, UGP2, MDH2, BMP1, STAT3, CASP1, YY1, SPP1, APOL1, KCNJ5, SLC39A7, F9, POU2F1, NRG1, MS4A1, ACO2, RUVBL2, ALDOA, SLC52A3, PTGES, H2AZ1, ADH4, DLD, PLXNA4, PGAM2, CYP3A5, OSBPL10, ADH7, SLC35F3, PEDS1, ANKRD1, HSD17B11, PCCB, OPA1, MYL6, NAMPT, SPHK1, VEGFA, RWDD3, HTR1D, NME2, AKR1A1, FA2H, TGFB1, FABP4, SDHD, GSTZ1, FGF6, TRMU, COX5A, HSP90AA1, EPHA3, FKRP, MC2R, EGFR, GHRL, HMGA1, MMACHC, FEN1, CCND3, PXDNL, BAG1, ESRRB, TLCD4-RWDD3, CREB1, OXT, DLG4, FUT2, S100A10, H2AC11, PEX19, FGF5, EVL, BMP2, NCOA3, CHGA, GPX6, ZNF385D, SREBF1, MYB, GPT, PCNA, ACHE, F3, UBE2L6, HILPDA, ARHGEF39, CYP4F11, SOAT2, GGT5, STMN1, GPX5, IRF9, SETD1B, RPL22, HDAC1, IRS1, GAMT, TYR, IGFBP1, CCN2, FADS2, DPP3, CHRM1, ACAD11, ALDH1A1, RGS2, ICAM1, AZGP1, POLR1G, CLDN6, VLDLR, ESR2, LIPE, VANGL1, P4HB, HTR3B, HSD3B1, IL17A, ECHS1, CD22, SLCO1B1, LACC1, GRB2, EMD, RPL27A, CHKB, HSPA1B, APOA5, GSS, CYP17A1, APLN, MAPK14, APOL3, PKLR, CYP19A1, GABRA4, ACLY, ZDHHC4, CRP, KLF5, DDHD1, ACOT6, HELLS, LMNB1, GGT1, COL7A1, FMO1, HRNR, BTD, TGFB2, STK25, ATG3, CTCFL, PECAM1, BCAT2, PRKACG, TNFAIP2, MMP2, EPO, RPRD1B, PDE4DIP, PPARD, TECR, HTR6, GPX2, CYP2C8, ALOX5, CYP7B1, CXCL10, ACAT2, PLEKHG6, SLC12A4, TANGO2, VNN1, ACE, KNG1, CYP3A4, ERBB2, MLYCD, MBTPS1, FAU, SLC25A10, SLC25A17, FLT3, IGF1, PPT1, IL9, LRRK2, ADH6, MCCC1, HIF1A, CDH1, NNMT, FGF10, MMUT, RXRB, EPHX1, PUM1, ACOT7, SOCS3, GSTP1, FABP7, FABP12, OLR1, CSF2, STING1, SUCLG1, THEM4, ABL1, PFKL, GP1BA, PEX10, CAV1, RPS3, FGF19, HLA-DOA, FFAR2, KCNQ1, TDO2, GCK, PLG, ILF3, PECR, ATAD1, MAPK7, ACAA2, DAO, HSD17B8, ANXA4, SLC2A4, NR0B1, DPEP3, IL18, CCDC93, ADH5, OTC, GATM, TCF4, NOS1, AACS, CPNE1, GHRH, NDUFV1, PCSK1, BSG, BMI1, P2RY12, HIF1AN, CYP4F8, PNPLA2, FOS, PEX5, CHMP4B, OSBPL5, DRD4, MTCH2, MPO, HNF1A, FGF8, SURF1, AQP3, PEX14, SST, ZNF512, FTO, TGFBR1, SERPINA3, MMP1, PRKAG2, RHPN2, INMT, GABRA2, PEX13, SLC5A1, SCD5, ACSS2, MIX23, PIK3R1, H2BC3, KISS1, DSG1, ACSM3, CD68, TXNRD2, ATP1A2, TNNI1, EEF1A1, LYPLA2, NTHL1, MAPK1, LPA, ALPP, ZDHHC20, IL1B, VWF, PEMT, MUC1, CCT8, TPO, SIRT2, OSM, GRHPR, BCL2, TCF7L2, PCK2, GLYCTK, CDY1, OLAH, MED23, LMBRD1, HGF, TRPM2, BAX, SLC2A2, CRAT, TTC27, RAP1GDS1, HMGCS2, PM20D1, ALPG, ACOT8, ALOX12B, PCSK9, CTNNB1, NPC1, GNAO1, SREBF2, TUFT1, FFAR1, ACSM4, ADRB1, TFAM, CYP4B1, JAK2, PEX12, SUCLG2, AMY1B, GABARAPL1, PEX26, ROCK1, TMEM86A, TNNI3, SEC31B, NDUFB8, ACE2, CYP2U1, WNT8B, PCSK6, CYP2C9, OBSCN, NOX4, GLUL, ECH1, INSIG1, PPP2CA, CPT1A, BPHL, IGF2, RPS6KB1, CPT1C, FOXA2, RETN, SLC2A1, KLHL25, METTL3, TSC2, CAMTA1, VIM, SLC25A22, CIDEC, PYGM, FGF7, ACBD5, ASS1, PIK3CA, ALOXE3, ACOT13, ACSS1, HS6ST1, HSD17B13, MBLAC2, KRAS, HSPA8, FLAD1, CD40LG, CEBPZ, GPX4, TFE3, HPD, KPNA2, APOC1, ITGA2B, DSP, MRPS30, KPNA4, COL1A1, MYRF, GRID1, CYP2C19, PLTP, DCD, IDH3B, GCDH, GOT2, SLC6A4, SCARB2, HRH1, ACSM2A, ERFE, PIK3C3, H2BC15, ASAH1, CD9, PLA2G6, SLC36A3, RPL19, MAPK8, NAGS, CDY2A, PRDM16, E2F2, PCSK7, FABP5, CHLSN, NDUFS2, ECI2, NDUFA2, PDE5A, PRDX6, PTPN11, PLK1, HRH3, SMARCA4, DHX9, TADA2A, PHLPP2, NSUN2, DUOX1, ITIH1, NRIP1, AOC3, CCR2, PNPLA3, CYP11A1, CRHR2, SAFB2, HADHA, CA6, ENHO, TGM3, PLAT, FFAR3, AUH, ACBD7, GPT2, APOL5, QKI, PYY, PLA2G4A, ALG14, HSD3B2, HK2, MACC1, CCK, EDN1, USF1, DRD3, ALDH3A1, PITPNC1, THBD, SLITRK4, IGF2BP1, ALKBH7, SOD1, MB, ACOX1, HTR7, SLFN5, ELOVL6, SCO1, MSTN, THRSP, MYH14, SELE, CCL5, HIBCH, CUL3, FGF4, VAMP3, MC3R, NR1I2, OPHN1, VAMP2, UROS, CASP3, MAOA, CFD, IVL, ACADM, JUP, PHYH, GPD2, SLC25A29, HCAR2, BSCL2, ADH1C, MT-CYB, ACSL3, H6PD, HACD1, ADH1A, CEP128, HDAC2, G6PC2, APOF, ALDH9A1, AWAT1, HACL1, APOD, CDYL, NADK2, ALOX15, SNCA, HBB, ATP5IF1, ALOX5AP, PRKAG1, HTR3A, AMY2A, MVK, PCSK5, ETFA, MYC, RARB, CYP4A11, GYS1, AVEN, INSR, RBMY1A1, EPHX2, BRD2, IL13, TRIM25, SLC22A2, ELOVL7, BGLAP, PIK3C2A, FN1, PLA2G7, GNRH1, PRKAB1, LDLRAP1, TNFRSF1A, PEX7, MARCHF5, POLR2L, RXRG, GNB3, CCND1, HCAR3, G6PC1, SAP18, SIRT6, FABP3, ECM1, DOT1L, TXNIP, MORC1, DVL2, SPRING1, ADRA2A, CCT6A, RPS3A, FBP1, ARHGEF7, HCCS, APOB, PGR, MORC2, STAR, PRKG1, SUCLA2, BCHE, DUSP10, ALDH1B1, JUNB, TOP1, SHANK3, ABCD1, CD36, PRKAB2, NUDT21, NLRP3, HCAR1, UROD, YAP1, PNLIP, ALOX15B, PPARG, CLN3, CFTR, CALY, KEAP1, NSDHL, TLR4, PDHB, APOO, SCP2, CYP21A2, HMGCL, CDX2, PRDX2, BLVRA, XRCC2, OAT, WWTR1, MOGAT2, LCN2, PURA, IVD, TNFAIP6, MBOAT7, PIK3C2B, DBNL, ERP29, CDKN1A, SULT1C4, UBA52, DNAH8, MKI67, ACSM2B, CXCL16, OPN3, PKM, IAPP, CP, IFNG, NDUFAB1, DNAJC12, CHAT, COG2, PDZK1, DHRS4, G0S2, ACADVL, GATA4, RNF2, PIP4K2A, CYP27A1, OSBPL8, SCD, SERPINC1, FKBP5, KIR2DS1, ANGPTL4, TUBB, REN, RARG, GPD1, IFI27, FABP1, FGF16, NDUFB11, SYT7, HNF4A, HACD2, ITLN1, CD8A, EGFL8, CYBB, HCFC1, DECR1, EARS2, DLG3, ADRB3, REPS1, CYP2B6, HSPH1, DPP4, NDUFA9, MAPK3, BMAL1, MYL12A, IRS2, PEX6, PITX1, SERPINF1, DDX3X, COQ9, IL4, ACSF3, KPNA3, UCP2, RARRES1, ACACA, BMPR1B, PDK1, MAPKAPK3, CD46, TYMP, CACNA1C, NOX1, HMGCR, GSR, G6PD, PON1, FDFT1, CYP1B1, RPL8, KL, CYP8B1, YTHDF3, FOXO1, ALDH5A1, YTHDC2, NR1H2, BICC1, ACBD4, TCAP, PTPRC, SLC15A4, ELOVL2, GAD1, MDH1, PRRX1, SERPINA12, CYP4F2, HSD17B10, SLC25A1, AGT, VHL, KLF4, ABCA4, DGAT1, EIF4EBP2, ARX, CD1D, MC4R, ACSM6, NUDT1, BRD4, MME, RDH11, LPGAT1, SMN1, TOR2A, MTO1, POLG, TTR, MTOR, SCN4A, WRN, ACSL6, SLC27A3, C3, KCNJ1, ERN1, MYCN, PPARA, BECN1, CNR1, AGPAT1, ITGAM, MGAT1, RPS5, RAB29, ARID5B, GCG, ABCC8, AMH, ELOVL3, POM121, CCKBR, RDH16, PEX1, CEBPB, CCND2, APOC3, PRL, CXCR3, USP5, CXCL8, SLC10A2, TIMP1, CD4, PCSK2, ABCB1, PIK3CB, ALDH2, DUOX2, SMS, TMEM176A, PINK1, PXDN, MAP3K2, MYO3B, MTHFR, LIPA, HMGCS1, BNIP3, PGK1, CHRM3, APOA2, DISC1, DDIT3, STK38, LPIN2, CST3, DMAC2L, TFAP2A, PDP1, SDHA, IKBKB, METAP1, PTH, TFAP2B, PFKM, CHTOP, GPX3, MMEL1, CPOX, AHCY, STK11, CYP2D6, MYH3, TNF, PLIN5, ADH1B, NR1H3, CNN3, ESR1, SDHC, FASLG, RETNLB, NDUFB4, LDHA, ECHDC3, EHHADH, STAT5A, LRP6, APOA1, SLC27A4, THEM5, KDR, NUDT19, QARS1, GPN1, NME1, CD83, FNDC5, CEL, CCT4, MYH11, MUC4, GPX8, APOE, GBA1, NR1I3, GPAM, GSK3B, DLST, CCL2, PTGIS, PRXL2B, VCAM1, CYP1A1, MT-ND1, BOD1, IL1R1, BCKDHA, APEX1, ABCD2, USP11, KHK, NXN, ACAT1, FURIN, NPY, HSDL2, LPL, NF2, FASN, GRIK2, AKT1, CYP4A22, PEX3, CHRNA7, CCNA2, PPARGC1B, PIK3C2G, ACADS, IDI1, ACOXL, TBXAS1, NCF1, ODC1, LSM5, MSBP1, XPR1, H4C1, ABCB7, CYP7A1, AP1S1, APOC2, MYD88, SLC22A13, FLNA, RNF213, SMN2, SYT15, ALDH7A1, HRH2, NFE2L1, CD47, PDK2, HSD17B12, FLT1, HTR2A, RING1, SERPINE1, EPAS1, DHCR7, PTGES2, NR3C2, FABP2, GPX1, AGTR1, AGRP, GABPA, MUC5B, HACD3, LYRM7, ALDH3A2, SORT1, IL18R1, CETP, ADCK2, AKR1B1, PTS, MAPKAPK2, NR1H4, TAT, MGLL, ALB, RARA, GGPS1, TBC1D4, MAPK10, DGAT2, MECR, MCEE, MCTP2, ALOX12, IL5RA, COASY, LEP, FADS6, FLG, ABCD4, USP9X, ACOX2, ADSL, LTC4S, OCLN, ABCG2, ADIPOR2, CYP11B2, HSD11B2, TLR2, ACADSB, MKNK1, HNF1B, GNPAT, ATIC, IL1A, CKMT1B, BCR, ARPC4, DIO2, PRNP, ZMIZ1, PRKAA2, CS, NOS2, ASL, SI, GK, PFKP, HAO1, NR4A2, PPBP, MNS1, SELP, DRD2, NDUFAF6, ANGPTL3, PON2, CPS1, COX16, DDC, CCN1, SLC25A32, SMAD7, ELOVL4, AMACR, RBMX, SERINC1, MYF5, LIPG, CA2, FAM13C, G6PC3, FGF21, GLP1R, RHOA, CPT2, RPL35, NUFIP1, CYP2E1, F2, ACBD6, SLC17A5, PAH, CD44, MNMIP1, YWHAH, BCAP31, RPL23A, ACADL, SRC, PHKA1, HLCS, EGF, PIEZO1, CIDEA, AIRE, KCNJ2, TRIM65, GPR61, HMOX1, SLC25A3, ATP8B1, DTNBP1, ABCG5, C5, PCTP, MBP, SHISA9, RAG1, LSS, FGF9, FAAH2, RETSAT, APP, AADAT, HSD17B4, STAP1, ATP12A, SMAD2, FAAH, SLC27A6, VSIR, CLU, PTGS2, AKR1C3, MLXIPL, PAX2, ACSS3, SCAP, NMRK2, ECI1, GPIHBP1, COL1A2, KMT5A, CHI3L1, SLC34A1, LPIN3, MMP9, HPGD, CCT2, FGF23, CYP4F12, TNXB, BAMBI, CD79A, AASDH, KCNMA1, SLC22A5, SLC52A2, APOH, ELN, TP53, HSD17B3, PLA2G4D, RARRES2, TNFRSF11B, ITGAX, AMPD1, ADORA1, DBH, PLEKHA6, ABHD5, MAF, PTGDS, GFAP, MTTP, ENO2, H1-0
